Source: Rummagene, which extracts columns of genes from supplementary tables. Genes are given as human symbols even where the study used another organism, and not in the table's order.

Genes (10): CDKN1C, CDKN3, BAD, BCL2L1, MCM7, CCNE1, PCNA, CDKN1A, MYC, BAX
Column: Data_Sheet_1.docx-0-Gene_name
Caption: data were analyzed by the ΔΔCt method. Primers used for RT-qPCR are listed in **Supplementary Table 1**  Click here for additional data file

Genes (6): MCM7, BAX, BCL2L1, PCNA, BAD, MYC
Column: Data_Sheet_1.docx-1-Protein_name
Caption: data were analyzed by the ΔΔCt method. Primers used for RT-qPCR are listed in **Supplementary Table 1**  Click here for additional data file

Genes (10): POLE, MCM7, PCNA, MCM4, RFC3, MYC, FEN1, CDC45, POLE2, MCM3
Column: fgene-12-654826.nxml--Unnamed_0
Caption: most extensive interaction with other genes also mean hub gene. This is shown in **Table 1**  Top 10 key hub genesMCM7MYCPCNACDC45MCM3MCM4POLE2POLERFC3FEN1

Paper: PMC8369888
